Paper: PMC7749510
Gene lists read by software from the paper's tables and supplementary files (Rummagene). Names were converted to human gene symbols, whatever the organism studied; row order is not kept.

Column: BRB3-10-e01859.nxml--GeneName
Caption: We found **3**  Fourteen identified gene mutations in the GEFS+ pedigree were confirmed by Sanger sequencingDPH1ARAP3LIMS2MATN2NFE2L3TNCMYOM2MDH1BORC3OR52I1C1QTNF9BKCNAB3MANBAPCDH12
Genes (14): ARAP3, C1QTNF9B, DPH1, KCNAB3, LIMS2, MANBA, MATN2, MDH1B, MYOM2, NFE2L3, OR52I1, ORC3, PCDH12, TNC
